Paper: PMC12510670
Gene lists read by software from the paper's tables and supplementary files (Rummagene). Names were converted to human gene symbols, whatever the organism studied; row order is not kept.

Column: v1.xml-Table_2-Protein_name
Genes (6): CDH6, CLEC10A, LAIR2, MSR1, SCARB2, TNFRSF12A
